Paper: PMC5679199
Source: Rummagene, which extracts columns of genes from supplementary tables. Genes are given as human symbols even where the study used another organism, and not in the table's order.

Column: v1.xml-Table_1-Anterior_genes
Genes (10): FGF10, FGFR1, FGFR2, GLI3, LMBR1, SALL4, TBX3, TBX5, TWIST1, WNT3
